Paper: PMC12437195
Gene lists read by software from the paper's tables and supplementary files (Rummagene). Names were converted to human gene symbols, whatever the organism studied; row order is not kept.

Column: sj-pdf-1-sci-10.1177_00368504251378619.pdf-0-symbol
Genes (30): CCL19, CDCP1, FGF19, IFNG, CXCL11, IL10RB, CX3CL1, DNER, CCL4, IL12B, CCL23, CXCL5, ADA, CCL25, CXCL1, ARTN, HGF, IL17A, CXCL9, CCL11, CD40, CCL28, AXIN1, NGF, CXCL10, IL13, IL10, CCL20, CST5, CXCL6

Column: sj-pdf-1-sci-10.1177_00368504251378619.pdf-2-TRANCE
Genes (6): TNFSF14, TNFSF10, TNFSF12, TNFRSF9, TNF, TGFA

Column: sj-pdf-1-sci-10.1177_00368504251378619.pdf-33-Symbol
Genes (5): ADA, OSM, NGF, IL7, ARTN
